Gene lists read by software from the paper's tables and supplementary files (Rummagene). Names were converted to human gene symbols, whatever the organism studied; row order is not kept.

Genes (5): PER2, PER1, PER3, CRY1, CRY2
Column: Table1.pdf-0-Gene

Paper: PMC11301747
